Paper: PMC11637180
Gene lists read by software from the paper's tables and supplementary files (Rummagene). Names were converted to human gene symbols, whatever the organism studied; row order is not kept.

Column: main.nxml-Table_7-Criteria; main.nxml-Table_8-Criteria
Genes (6): C2 C3 C4A C5 C6 C7
